Paper: PMC8622267
Gene lists read by software from the paper's tables and supplementary files (Rummagene). Names were converted to human gene symbols, whatever the organism studied; row order is not kept.

Column: nutrients-13-03874.nxml--Genes
Caption: SYBR Green Supermix (Bio-Rad, Germany) together with specific forward and reverse primers (listed in **Table A2**)  List of the qRT-PCR primersNRF2KEAP1HMOX1ACTBMNSODGCLCGSTK1GLO1YBX1GCLMNQO1
Genes (10): ACTB, GCLC, GCLM, GLO1, GSTK1, HMOX1, KEAP1, NQO1, SOD2, YBX1
